Paper: PMC10336106 (part 2 of 2)
Source: Rummagene, which extracts columns of genes from supplementary tables. Genes are given as human symbols even where the study used another organism, and not in the table's order.

Column: 41467_2023_39642_MOESM6_ESM.xlsx-isolated_proteasomes-Unnamed_4
Caption: KO or WT (control) cells were acetone-precipitated and resuspended in 6 M urea/50 mM NH**4**  Supplementary Data 4
Genes (2027): AAGAB, AAK1, AARS1, AARS2, AASDHPPT, ABCE1, ABCF1, ABCF2, ABCF3, ABHD14B, ABI1, ABI2, ABRAXAS2, ACAA1, ACAA2, ACACA, ACADM, ACAP2, ACAT1, ACAT2, ACBD3, ACD, ACIN1, ACLY, ACO2, ACOT13, ACOT7, ACSF2, ACSL1, ACTBL2, ACTG1, ACTL6A, ACTN1, ACTN4, ACTR10, ACTR1A, ACTR1B, ACTR2, ACTR3, ACTR6, ADD1, ADISSP, ADRM1, ADSS2, AFDN, AFG2A, AFG2B, AGFG1, AGPS, AHCY, AHNAK, AHSA1, AIFM1, AIMP1, AIMP2, AIP, AK2, AK4, AKAP11, AKAP12, AKAP8, AKAP8L, AKIRIN1, AKIRIN2, ALDH18A1, ALDH1B1, ALDH2, ALDH5A1, ALDH7A1, ALDH9A1, ALDOA, ALYREF, AMBRA1, AMD1, AMOT, ANAPC1, ANAPC10, ANAPC7, ANK3, ANKHD1, ANKS1A, ANXA1, ANXA11, ANXA3, ANXA4, ANXA5, ANXA6, ANXA7, AP1B1, AP1G1, AP1M1, AP2A1, AP2A2, AP2B1, AP2M1, AP2S1, AP3D1, AP3M1, AP3S1, AP4S1, APBB1, APEH, API5, APMAP, APOC3, APOL2, APPL1, APRT, ARAP1, ARCN1, ARF5, ARFGAP2, ARFGAP3, ARFGEF1, ARFIP1, ARFIP2, ARG2, ARHGAP1, ARHGAP17, ARHGDIA, ARHGEF1, ARHGEF10, ARHGEF2, ARID3A, ARID3B, ARIH2, ARL1, ARL6IP4, ARL6IP5, ARMC1, ARMC6, ARNT, ARPC1A, ARPC3, ARPC5, ARPC5L, AS3MT, ASH2L, ASNS, ATG16L1, ATG2B, ATG3, ATG9A, ATIC, ATP1A2, ATP1B3, ATP5F1A, ATP5F1B, ATP5F1C, ATP5F1D, ATP5IF1, ATP5ME, ATP5MK, ATP5PD, ATP5PF, ATP5PO, ATP6V1A, ATP6V1B2, ATP6V1D, ATP6V1E1, ATP6V1F, ATP6V1H, ATPAF1, ATXN10, ATXN2, ATXN2L, ATXN3, AURKB, BABAM1, BABAM2, BAG2, BAG3, BAIAP2, BAIAP2L1, BANF1, BAX, BCAP31, BCAS2, BCAS3, BCAT2, BCCIP, BCLAF1, BCR, BICD2, BID, BIRC6, BLOC1S1, BLOC1S2, BRAT1, BRD8, BRK1, BSG, BTF3, BUB3, BYSL, BZW2, C12orf57, C19orf25, C1QBP, C2CD3, CA2, CACYBP, CAD, CADM1, CALD1, CALML5, CALR, CALU, CAMSAP3, CAND1, CAND2, CANX, CAP1, CAP2, CAPN1, CAPNS1, CAPRIN1, CAPZA1, CAPZA2, CAPZB, CARM1, CASC3, CASP7, CAST, CAT, CBR1, CBS, CBX1, CBX3, CBX5, CCAR2, CCDC12, CCDC124, CCDC134, CCDC22, CCDC32, CCDC43, CCDC6, CCDC8, CCDC88A, CCDC97, CCNB1, CCNT1, CCS, CCT2, CCT3, CCT4, CCT5, CCT6A, CCT6B, CCT7, CCT8, CD2AP, CD2BP2, CDC123, CDC26, CDC34, CDC37, CDC42, CDC42EP1, CDC45, CDC5L, CDC7, CDC73, CDK2, CDK4, CDK5RAP2, CDK5RAP3, CDK6, CDKN2A, CDKN2AIP, CDO1, CDV3, CELF1, CEP170, CEP41, CEP43, CETN2, CFAP298, CFAP36, CFAP61, CFL1, CFL2, CHAF1B, CHCHD7, CHD4, CHEK1, CHMP1A, CHMP2A, CHMP4A, CHMP4B, CHMP5, CHMP7, CHORDC1, CHRAC1, CHTOP, CIAO1, CIAO2B, CIAPIN1, CIMAP2, CIP2A, CIRBP, CITED1, CKAP2, CKAP4, CKAP5, CKB, CLASP1, CLASP2, CLIC1, CLIP1, CLNS1A, CLPP, CLTA, CLTB, CLTC, CLUH, CMC1, CMC4, CNBP, CNN2, CNN3, CNOT1, CNOT12, CNOT2, CNOT3, CNOT9, CNP, CNPY2, CNTLN, COA4, COA6, COA7, COG8, COMMD1, COMMD5, COMMD6, COMMD8, COMMD9, COMT, COPA, COPB1, COPB2, COPE, COPG1, COPG2, COPRS, COPS2, COPS3, COPS4, COPS5, COPS6, COPS8, COPZ1, CORO1B, CORO1C, COX15, COX5A, COX5B, COX6B1, CPNE1, CPNE3, CPOX, CPSF1, CPSF2, CPSF3, CPT2, CPVL, CRABP2, CRCP, CREG1, CRELD2, CS, CSDE1, CSE1L, CSK, CSNK1E, CSRP2, CSTB, CSTF1, CSTF2, CTBP1, CTNNA1, CTNNBL1, CTNND1, CTPS1, CTSB, CTSC, CTSD, CTSL, CTTN, CTTNBP2NL, CUEDC2, CUL1, CUL3, CUL4B, CUTA, CWF19L1, CYB5A, CYB5R3, CYCS, CYFIP1, DARS1, DBN1, DBNL, DCAF7, DCD, DCP1A, DCPS, DCTN2, DCTN3, DCTN4, DCTN5, DCTN6, DCTPP1, DCXR, DDA1, DDB1, DDHD2, DDI2, DDOST, DDRGK1, DDT, DDX1, DDX17, DDX19A, DDX20, DDX21, DDX39A, DDX39B, DDX42, DDX46, DDX5, DDX56, DDX6, DENND4C, DENND6A, DFFA, DHRS4, DHX30, DHX9, DIABLO, DIAPH1, DIAPH3, DIS3, DLAT, DLD, DLG3, DLST, DNAAF10, DNAAF5, DNAJA1, DNAJA2, DNAJA3, DNAJB1, DNAJB6, DNAJC12, DNAJC7, DNAJC8, DNASE2, DNM1L, DNM2, DOCK7, DPH2, DPM3, DPY30, DPYSL2, DPYSL4, DR1, DRAP1, DRG1, DSCC1, DSG1, DSG2, DSN1, DSP, DSTN, DTD1, DTNBP1, DUOXA1, DUSP12, DUSP9, DUT, DVL2, DYNC1H1, DYNC1I2, DYNC1LI1, DYNC1LI2, DYNLT1, E2F4, E2F6, E2F7, ECH1, ECHDC1, ECHS1, ECI2, EDC3, EDC4, EDF1, EEF1A2, EEF1B2, EEF1D, EEF1G, EEF2, EFHD2, EFTUD2, EGLN1, EHD1, EHD4, EIF2B1, EIF2B2, EIF2B3, EIF2B4, EIF2D, EIF2S1, EIF2S2, EIF3A, EIF3B, EIF3D, EIF3E, EIF3F, EIF3G, EIF3H, EIF3I, EIF3K, EIF3L, EIF4A1, EIF4A2, EIF4A3, EIF4B, EIF4E, EIF4ENIF1, EIF4G1, EIF4G3, EIF4H, EIF5, EIF5B, EIF6, ELAVL1, ELOB, ELOC, ELOVL1, ELP1, ELP2, ELP3, EMD, EMG1, EML1, EML3, EML4, ENAH, ENO1, ENO2, ENY2, EPB41, EPB41L2, EPRS1, EPS15, EPS15L1, ERCC1, ERCC6L, ERH, ERO1A, ERP29, ERP44, ESD, ESPL1, ESPNL, ESS2, ESYT1, ETF1, ETFA, ETFB, EXOC1, EXOC2, EXOC4, EXOC5, EXOC6B, EXOC7, EXOC8, EXOSC1, EXOSC4, EXOSC5, EXOSC6, EZR, FABP5, FADD, FAF1, FAHD1, FAM114A1, FAM114A2, FAM120A, FAM3C, FAM50A, FARSA, FARSB, FASN, FAU, FBL, FBXL18, FBXO7, FCHO2, FEN1, FERMT2, FH, FHOD1, FIGNL1, FIRRM, FIS1, FKBP10, FKBP15, FKBP2, FKBP3, FKBP4, FKBP5, FKBP8, FLII, FLNA, FLNB, FLNC, FLYWCH2, FMR1, FOXC1, FOXK1, FOXP1, FSCN1, FTO, FUBP1, FUBP3, FUS, FXR1, G3BP1, G3BP2, G6PD, GAA, GADD45GIP1, GAK, GANAB, GAPDH, GAPVD1, GART, GATAD2A, GATAD2B, GATD1, GATD3, GBF1, GCC2, GCDH, GCFC2, GCLM, GCN1, GCSH, GDI1, GDI2, GEMIN2, GEMIN4, GEMIN5, GEMIN6, GEMIN7, GEMIN8, GET3, GFM1, GGA1, GGA2, GGA3, GID8, GIGYF2, GINS1, GINS3, GINS4, GIT1, GIT2, GLA, GLB1, GLMN, GLO1, GLRX3, GLRX5, GLS, GLUL, GM2A, GMPS, GNAS, GNB1, GNG12, GNL1, GNL3, GNS, GOLGA3, GOLT1B, GOPC, GORASP2, GOT1, GOT2, GPHN, GPKOW, GPN1, GPRASP2, GPS1, GPSM1, GPSM2, GRB10, GRIPAP1, GRN, GRPEL1, GRSF1, GRWD1, GSE1, GSK3A, GSKIP, GSTK1, GSTP1, GTF2B, GTF2F1, GTF2I, GTF3C1, GTF3C5, GTPBP1, GTSE1, GUK1, GYG1, GYS1, H1-10, H4C1, HACL1, HADH, HADHA, HADHB, HAGH, HAT1, HAUS1, HAUS6, HAUS8, HBS1L, HCFC1, HDAC1, HDAC2, HDGF, HDHD5, HDLBP, HDX, HEATR3, HEATR5B, HECTD1, HECTD3, HELLS, HEXA, HEXB, HGH1, HGS, HIBCH, HIF1AN, HINT1, HINT2, HIP1R, HK1, HMBS, HMG20A, HMGA1, HMGB1, HMGB2, HMGB3, HMGN1, HMGN2, HMGN4, HMOX2, HNRNPA0, HNRNPA2B1, HNRNPA3, HNRNPAB, HNRNPC, HNRNPD, HNRNPDL, HNRNPF, HNRNPH1, HNRNPH3, HNRNPK, HNRNPL, HNRNPM, HNRNPR, HNRNPU, HNRNPUL1, HOOK1, HOOK3, HPRT1, HPS6, HS1BP3, HSD17B10, HSD17B12, HSD17B4, HSDL2, HSP90AA1, HSP90AB1, HSP90B1, HSPA4, HSPA4L, HSPA5, HSPA8, HSPA9, HSPB1, HSPBP1, HSPD1, HSPH1, HTATSF1, HTRA2, HTT, HUWE1, HYOU1, HYPK, IARS1, IARS2, IBA57, IDH2, IDH3A, IDH3B, IFT27, IFT46, IFT74, IFT81, IGBP1, IGF2BP1, IGF2BP2, IGF2BP3, IGF2R, IK, ILF2, ILF3, ILK, IMMT, IMPDH2, INA, INPPL1, INTS7, IPO4, IPO5, IPO7, IPO9, IQGAP1, IQSEC1, IRAK1, IRF2BP1, IRF2BPL, IRGQ, IRS4, ISOC2, IST1, ISY1, ITGB1, ITPA, ITPK1, IVD, JPT1, JUN, JUP, KANK2, KARS1, KCMF1, KCTD12, KDM1A, KDM3B, KGD4, KHDRBS1, KHSRP, KIAA0586, KIF11, KIF3A, KIF5B, KLC1, KLC2, KLC3, KLC4, KLHL12, KNL1, KPNA1, KPNA2, KPNA3, KPNB1, KPRP, KRT18, KTI12, KTN1, LACRT, LAMB1, LAMP1, LAMTOR1, LAMTOR2, LAMTOR5, LAP3, LARP1, LARP4, LARP4B, LARS1, LATS1, LCN1, LDHA, LDHB, LEO1, LIG1, LIMA1, LIN7C, LIX1L, LMNA, LMNB1, LMNB2, LRBA, LRCH2, LRPPRC, LRRC27, LRRC40, LRRC41, LRRC47, LRRFIP1, LRWD1, LSM1, LSM12, LSM2, LSM3, LSM4, LSM5, LSM6, LSM8, LTF, LUC7L2, LYPLA2, LYPLAL1, LYZ, LZTFL1, M6PR, MACF1, MAD1L1, MAD2L1, MAGED1, MAGED2, MAGED4, MAN2B1, MANF, MAP1B, MAP1S, MAP2K1, MAP2K2, MAP2K7, MAP4, MAP4K5, MAP7, MAP7D1, MAP7D2, MAP7D3, MAPRE1, MAPRE2, MARCHF7, MARCKS, MARCKSL1, MAT2A, MATR3, MBD3, MCM2, MCM3, MCM4, MCM5, MCM6, MCM7, MCMBP, MCRIP1, MCTS1, MDH1, MDH2, ME2, MEA1, MED11, MED15, MED20, MED22, MED25, MED27, MESD, METAP1, METAP2, METTL13, MID1IP1, MIF, MIX23, MKLN1, MLF2, MLLT11, MLST8, MMAB, MMS19, MNAT1, MOB4, MOV10, MPP1, MPPE1, MPST, MRE11, MRFAP1, MRGBP, MRI1, MRPL11, MRPL12, MRPL14, MRPS22, MRPS23, MRPS31, MRPS35, MSH2, MSH6, MSI1, MSN, MSTO1, MTA1, MTA2, MTDH, MTFR1L, MTHFD1, MTHFD1L, MTHFD2, MTOR, MTPN, MTREX, MVB12A, MVK, MXRA7, MYCBP, MYDGF, MYH10, MYH9, MYL6, MYL6B, MYO1B, MYO1C, MYO6, NAA15, NAA50, NACA, NACC1, NAMPT, NAP1L1, NAP1L4, NAPA, NAPG, NASP, NAXE, NCAPD2, NCAPD3, NCAPG, NCAPH, NCDN, NCKAP1, NCOA2, NCOA3, NCOR1, NDC80, NDE1, NDRG1, NDRG3, NDUFA2, NDUFA5, NDUFA8, NDUFAF2, NDUFB11, NDUFS1, NDUFS6, NECAP2, NEDD1, NEFM, NEK9, NELFA, NELFE, NENF, NEXN, NFATC2IP, NFKB1, NHERF1, NIBAN2, NIPSNAP1, NIT2, NKIRAS2, NMD3, NME1, NMT1, NOAZFP, NOB1, NOL9, NOLC1, NONO, NOP10, NOP2, NOSIP, NPC2, NPEPPS, NPLOC4, NPM1, NRBF2, NRBP1, NSDHL, NSF, NSFL1C, NSL1, NSUN2, NTPCR, NUB1, NUBP1, NUBP2, NUCB1, NUCKS1, NUCLEOLIN, NUDC, NUDCD2, NUDCD3, NUDT5, NUF2, NUFIP2, NUMA1, NUP107, NUP133, NUP153, NUP188, NUP205, NUP214, NUP35, NUP43, NUP50, NUP54, NUP58, NUP62, NUP93, NUP98, NUTF2, OAT, OBI1, OBSCN, OCIAD1, OCRL, OGA, OGT, OIP5, OR51E1, ORC2, OSBP, OSBPL9, OTUB1, OTUD4, OTUD6B, OXCT1, OXR1, OXSR1, P2RX6, P3H1, P4HA1, P4HA2, P4HB, PA2G4, PAAF1, PABPC1, PABPC4, PABPN1, PACSIN2, PAFAH1B1, PAICS, PAIP2, PAK1, PAK2, PANK4, PAPOLA, PARK7, PARP1, PATL1, PAXX, PBDC1, PBK, PC, PCBP1, PCBP2, PCM1, PCMT1, PCNA, PCYT1A, PDAP1, PDCD10, PDCD2, PDCD2L, PDCD5, PDCD6, PDCD6IP, PDE6D, PDHA1, PDHB, PDHX, PDIA3, PDIA4, PDIA6, PDLIM1, PDLIM5, PDRG1, PDXDC1, PDZD11, PEBP1, PEF1, PELO, PES1, PEX5, PFAS, PFDN1, PFDN2, PFDN4, PFDN5, PFDN6, PFN1, PFN2, PGD, PGK1, PGRMC1, PHB1, PHB2, PHGDH, PHLDB1, PHPT1, PI4KB, PICALM, PIH1D1, PIK3C3, PIN4, PIP, PIP4K2C, PITPNA, PITPNB, PITRM1, PIWIL3, PKM, PKN1, PKN2, PLA2G4A, PLBD2, PLCB3, PLD3, PLEC, PLG, PLIN3, PLS1, PLS3, PMPCA, PMPCB, PMVK, PNN, PNPT1, POLA1, POLA2, POLD1, POLD2, POLD3, POLDIP3, POLE3, POLE4, POLR1B, POLR1C, POLR1E, POLR2A, POLR2B, POLR2C, POLR2D, POLR2E, POLR2H, POLR2L, POLR3A, POLR3B, POLR3C, POLR3D, POLR3F, POLR3G, POLR3K, POMP, POP7, PPA1, PPA2, PPAT, PPFIA1, PPFIBP1, PPIA, PPIB, PPID, PPIE, PPIF, PPM1B, PPM1G, PPME1, PPP1CA, PPP1R7, PPP1R8, PPP2CB, PPP2R1A, PPP2R1B, PPP2R5E, PPP4C, PPP4R2, PPP5C, PPP6C, PPP6R1, PPP6R3, PPT1, PRCP, PRDX1, PRDX2, PRDX3, PRDX4, PRDX5, PRDX6, PRIM1, PRKAR1A, PRKAR1B, PRKAR2A, PRKCA, PRKCD, PRKCSH, PRKDC, PRMT5, PRPF19, PRPF31, PRPF39, PRPF4, PRPF8, PRRC1, PRRC2C, PSAP, PSAT1, PSIP1, PSMA1, PSMA2, PSMA3, PSMA4, PSMA6, PSMA7, PSMB1, PSMB2, PSMB3, PSMB4, PSMB5, PSMB6, PSMB7, PSMB9, PSMC1, PSMC2, PSMC3, PSMC4, PSMC5, PSMC6, PSMD1, PSMD11, PSMD12, PSMD13, PSMD14, PSMD2, PSMD3, PSMD4, PSMD6, PSMD7, PSMD8, PSMD9, PSME1, PSME2, PSME3, PSME3IP1, PSME4, PSMF1, PSMG1, PSMG2, PSMG3, PSMG4, PSPC1, PTBP1, PTBP2, PTGES3, PTOV1, PTPN11, PTPN23, PTRHD1, PUF60, PUM1, PURA, PURB, PYCR1, PYCR2, PYCR3, PYGL, PYM1, QKI, QSER1, RAB10, RAB13, RAB14, RAB1A, RAB21, RAB2A, RAB3GAP1, RAB3GAP2, RAB5A, RAB5B, RAB5C, RAB6A, RAB7A, RAB8A, RABEP1, RABEP2, RABGAP1L, RABL3, RABL6, RACGAP1, RACK1, RAD23B, RAD50, RADX, RAE1, RAF1, RALY, RAN, RANBP1, RANBP10, RANBP2, RANBP9, RANGAP1, RARS1, RAVER1, RAVER2, RBBP4, RBBP5, RBBP7, RBM10, RBM12, RBM14, RBM22, RBM25, RBM3, RBM39, RBM7, RBM8A, RBX1, RCC1, RCC2, RCN1, RCN2, RCOR1, RCOR3, RDX, REEP5, RELCH, REPS1, RFC2, RFC4, RFC5, RGS10, RHOA, RHOG, RIC8A, RICTOR, RIF1, RILPL1, RIOK1, RIPK2, RNASEH2A, RNASEH2B, RNASEH2C, RNF126, RNF20, RNF214, RNF40, RNH1, RNPS1, ROCK1, ROCK2, RPA1, RPA2, RPA3, RPAP1, RPAP2, RPAP3, RPL10, RPL10A, RPL11, RPL12, RPL13, RPL14, RPL15, RPL18, RPL18A, RPL19, RPL21, RPL22, RPL22L1, RPL23, RPL23A, RPL24, RPL27, RPL27A, RPL28, RPL29, RPL3, RPL30, RPL31, RPL32, RPL34, RPL35, RPL35A, RPL36, RPL36AL, RPL37A, RPL38, RPL4, RPL5, RPL6, RPL7, RPL7A, RPL8, RPL9, RPLP1, RPLP2, RPN1, RPRD1A, RPRD1B, RPS10, RPS11, RPS12, RPS13, RPS14, RPS15, RPS15A, RPS16, RPS17, RPS18, RPS19, RPS2, RPS20, RPS21, RPS23, RPS24, RPS25, RPS27, RPS27L, RPS28, RPS29, RPS3, RPS3A, RPS5, RPS6, RPS6KA3, RPS6KB1, RPS7, RPS8, RPS9, RPSA, RSF1, RSL1D1, RSU1, RTCB, RTF1, RUFY1, RUVBL1, RUVBL2, RWDD1, RWDD4, S100A11, S100A13, S100A8, S100A9, SACK1D, SAE1, SAFB, SAFB2, SALL2, SAMHD1, SAR1A, SARNP, SBNO1, SBSN, SCAF8, SCAMP1, SCAMP2, SCAMP3, SCAMP4, SCFD1, SCML2, SCOC, SCP2, SCPEP1, SCRIB, SCYL1, SCYL2, SDCBP, SDF2L1, SDHA, SDHB, SDSL, SEC11A, SEC13, SEC16A, SEC22B, SEC23A, SEC23B, SEC23IP, SEC24A, SEC24C, SEC24D, SEC31A, SEH1L, SEPTIN11, SEPTIN7, SEPTIN9, SERBP1, SERPINB7, SERPINH1, SESN2, SETD3, SF1, SF3A1, SF3A3, SF3B1, SF3B2, SF3B3, SF3B5, SF3B6, SFN, SFPQ, SGTA, SGTB, SH3GL1, SH3GL3, SH3GLB1, SH3GLB2, SHMT2, SHROOM1, SHTN1, SIPA1, SIRAL1, SKIC3, SKIC8, SKP1, SLAIN2, SLC16A1, SLC1A5, SLC25A3, SLC25A6, SLC35F3, SLC3A2, SLC7A5, SLC8A3, SLIRP, SLK, SMAD4, SMAD5, SMARCA4, SMARCC1, SMARCC2, SMARCE1, SMC2, SMC3, SMC4, SMG9, SMNDC1, SMTN, SMU1, SNAP29, SNAPIN, SNCA, SND1, SNF8, SNRNP200, SNRNP70, SNRPA, SNRPB2, SNRPD1, SNRPD2, SNRPD3, SNRPE, SNRPF, SNTB2, SNU13, SNW1, SNX1, SNX12, SNX15, SNX2, SNX3, SNX5, SNX6, SOD1, SOD2, SPAG5, SPAG9, SPART, SPAST, SPC24, SPC25, SPDL1, SPIN1, SPINDOC, SPR, SPTAN1, SPTBN1, SPTLC2, SQSTM1, SRI, SRP14, SRP19, SRP54, SRP68, SRP9, SRPK1, SRPRB, SRR, SRRM2, SRRT, SRSF1, SRSF11, SRSF2, SRSF3, SRSF5, SRSF6, SRSF9, SSB, SSBP1, SSNA1, STAM, STAM2, STAT3, STAU1, STAU2, STIP1, STK26, STK38, STK38L, STK4, STMN1, STMN2, STOML2, STRAP, STRN, STRN3, STRN4, STUB1, STX11, STX12, STX18, STX4, STXBP1, STXBP3, SUB1, SUCLA2, SUCLG1, SUCLG2, SUGT1, SUMF2, SUMO1, SUPT5H, SUPT6H, SUPT7L, SURF4, SWAP70, SYAP1, SYNCRIP, SYNJ2, SYNM, TAB1, TAB2, TAB3, TACC3, TACO1, TAF10, TAF15, TAF9B, TAGLN2, TALDO1, TANGO6, TARBP1, TARDBP, TARS2, TBC1D15, TBC1D4, TBCA, TBCC, TBCE, TBCEL, TCEA1, TCEAL1, TCERG1, TCOF1, TCP1, TELO2, TERF2IP, TES, TFDP1, TFG, TFIP11, TFRC, THOC3, THOC6, THRAP3, THUMPD3, TIA1, TIAL1, TIMCC, TIMELESS, TIMM13, TIMM8A, TIMM8B, TIMM9, TIPIN, TIPRL, TJP2, TKT, TLE1, TLE3, TLE4, TLE5, TLK2, TLN1, TMED10, TMEM263, TMEM33, TMOD3, TMPO, TMX1, TNIP1, TNPO1, TNPO3, TOLLIP, TOM1, TOMM22, TOMM34, TOMM70, TOR1AIP1, TP53, TP53BP1, TP53BP2, TPD52, TPD52L2, TPI1, TPM1, TPM4, TPP1, TPR, TPT1, TRA2B, TRAFD1, TRAP1, TRIM21, TRIM25, TRIM28, TRIM33, TRIP12, TRIP13, TRIP6, TRMT10C, TRMT112, TRMT2A, TRUB1, TSC2, TSC22D1, TSC22D2, TSC22D4, TSEN34, TSFM, TSG101, TSLIG3A, TSLIG3B, TSPYL1, TSSC4, TST, TTC1, TTC27, TTC4, TTC5, TTC9C, TTI1, TTI2, TTK, TTLL12, TUBA1B, TUBA1C, TUBA4A, TUBAL3, TUBB, TUBB2A, TUBB2B, TUBB3, TUBB4A, TUBB4B, TUBB6, TUBB8, TUBGCP2, TUBGCP3, TUFM, TUFT1, TWF1, TWF2, TXLNA, TXLNG, TXN, TXN2, TXNDC12, TXNDC17, TXNDC5, TXNDC9, TXNL1, TXNL4B, TXNRD1, TXNRD2, TYMS, UBA1, UBA5, UBAC1, UBAP2L, UBE2C, UBE2H, UBE2I, UBE2K, UBE2M, UBE2N, UBE2O, UBE2S, UBE2T, UBE2Z, UBFD1, UBL4A, UBL7, UBQLN1, UBQLN2, UBQLN4, UBR4, UBR5, UBXN1, UBXN7, UCHL1, UCHL5, UCK2, UFC1, UFD1, UGGT1, UMPS, UNC119B, UNC45A, UNG, UPF1, UPF3B, UQCRB, UQCRC1, UQCRC2, URI1, USO1, USP10, USP14, USP19, USP24, USP47, USP5, USP9X, VAMP7, VARS1, VASP, VAT1, VBP1, VCL, VCP, VDAC1, VDAC2, VIM, VPS26A, VPS28, VPS29, VPS35, VPS37B, VPS45, VPS4A, VPS4B, VPS51, VPS52, VTA1, WAPL, WARS1, WASHC3, WDHD1, WDR1, WDR12, WDR26, WDR48, WDR5, WDR55, WDR77, WDR81, WNK1, WNK3, WRNIP1, WTAP, XPNPEP3, XPO1, XPO5, XPO6, XRCC1, XRCC5, XRCC6, XRN2, YARS1, YBX1, YBX3, YJU2, YPEL5, YRDC, YWHAB, YWHAE, YWHAG, YWHAH, YWHAQ, YWHAZ, ZBTB10, ZC3H11A, ZC3H14, ZC3H15, ZC3HAV1L, ZC3HC1, ZCCHC10, ZCCHC8, ZFYVE16, ZNF24, ZNF326, ZNHIT6, ZNRD2, ZPR1, ZRANB2, ZW10, ZWINT
